Source: Rummagene, which extracts columns of genes from supplementary tables. Genes are given as human symbols even where the study used another organism, and not in the table's order.

Genes (7): EMD LBR LEMD2 LEMD3 NRM SUN2 TMEM43
Column: elife-49796-supp3.xlsx-INM_proteins-Unnamed_1
Caption: experimental design. C2C12 mouse myoblasts were cultured for five population doublings in medium containing 1**3**  Half lives and protein topology data.Selected data related to Figure 1G-H

Paper: PMC6802967
